Paper: PMC12784031
Gene lists read by software from the paper's tables and supplementary files (Rummagene). Names were converted to human gene symbols, whatever the organism studied; row order is not kept.

Column: pan-2025-0033.nxml-Table_4-Type; pan-2025-0033.nxml-Table_5-Type; pan-2025-0033.nxml-Table_6-Type
Genes (7): F3, KRT1, F5, KRT4, KRT5, F2, KRT3
